Gene lists read by software from the paper's tables and supplementary files (Rummagene). Names were converted to human gene symbols, whatever the organism studied; row order is not kept.

Genes (6): MYO3A, NKX6-2, NPTX2, PENK, RBFOX1, SOX11
Column: v1.xml-Table_2-Biomarker

Paper: PMC3132294
